Paper: PMC3806313
Gene lists read by software from the paper's tables and supplementary files (Rummagene). Names were converted to human gene symbols, whatever the organism studied; row order is not kept.

Column: icb201343a.nxml--Unnamed_0
Caption: as of chemokines DC-CK1 (CCL18), CXCL2 and CXCL3, in unstimulated and lipopolysaccharide (LPS)-stimulated BMDCs (**Table 1**)  AhR activation by TCDD results in altered expression of cytokines, chemokines and receptors in unstimulated and TLR4-activated BMDCGeneIL-6IL-10IL-12IL-22IL-23DC-CK1CXCL2CXCL3TNFαCCR3C3aR1SRA1
Genes (8): CCL18, CCR3, CXCL2, CXCL3, IL10, IL22, IL6, SRA1
